Paper: PMC12885902
Source: Rummagene, which extracts columns of genes from supplementary tables. Genes are given as human symbols even where the study used another organism, and not in the table's order.

Column: tcr-15-01-35-supplementary.pdf-0-Gene
Genes (22): FANCE PRKAA1 CENPL DAG1 CYB561D2 SEMA3B LIMCH1 C3orf18 GFM1 FAHD2B NAA80 HES6 ATG10 ACAD9 COX5B RMP64 GNL3 FBXO41 FTCDNL1 CAMKV MAPKAPK3 MCC

Column: tcr-15-01-35-supplementary.pdf-1-Gene
Genes (23): APOM LIMA1 POU2AF3 CHRDL2 ZFAND4 CCHCR1 OPLAH C4A C1QTNF4 GTPBP10 CFAP69 SPA17 CYREN CYP21A2 POU5F1B CCDC126 ATF1 ARHGEF35 BTN3A2 TBX18 TPBGL POU2AF2 SCUBE2

Column: tcr-15-01-35-supplementary.pdf-2-Gene
Genes (26): KCNH6 SNUPN AP3B2 TMEM116 USHBP1 EVL MXRA7 INTS14 PITPNC1 GPR65 MARVELD3 COX14 GALNS NYNRIN SMAD9 RNASEK HEXD GTF2F1 GPC5 LRRC45 CLIP1 ZFP30 GOLGA6L4 PHAF1 KNOP1 GSDMB

Column: tcr-15-01-35-supplementary.pdf-3-Gene
Genes (6): RBBP8NL SF3A1 DRICH1 TFAP2C RPS21 MAPK8IP2

Column: tcr-15-01-35-supplementary.pdf-4-Gene
Genes (9): ATG10 TGFBR2 COX5B GUCY2C COX14 PITPNC1 SORT1 SMAD9 PRKAA1

Column: tcr-15-01-35-supplementary.pdf-5-Gene
Genes (10): COX14 GRN ATG10 SORT1 COX5B GUCY2C PITPNC1 SMAD9 PRKAA1 GUCA2A
